Paper: PMC3216859 (part 1 of 2)
Gene lists read by software from the paper's tables and supplementary files (Rummagene). Names were converted to human gene symbols, whatever the organism studied; row order is not kept.

Column: 1755-8794-4-77-S1.XLSX-Shipitsin_et_al_2008-Symb
Caption: the gene lists of interest. The gene lists used are listed in Additional file **1**  Additional file 1Genelists from the literature. Genelists obtained from different publications describing various breast cells. Reference to each publication and listings of Agilent IDs and gene symbol for all genes included in each list  Click here for file
Genes (714): OXCT1 DBR1 ARF6 TFRC STXBP2 EEF1G IRF2BPL EMILIN1 COL1A2 NOTCH3 TRIP10 IMPDH2 GJA1 VASN ELF3 RPL6 ANXA5 RPS17 SERINC2 NCOA1 LUC7L3 PROS1 PABPN1 EEF2 TSC22D4 SYNGR2 NOTCH2 C12orf57 UBB GRN PLAU COX5A MRFAP1L1 SLC41A1 PPP1R12A ABHD17A DYNLL1 SOCS3 CHSY1 ZNF207 S100A6 OGA COL6A2 TCF12 HNRNPDL CD44 B2M TWIST2 S100A8 CLU RPL32 OSTC CYP51A1 GAPDH HNRNPC EIF1 ENAH TNF RPL28 FSCN1 ACTG1 SLC25A6 IFITM2 BTG1 MTCH1 TPI1 TIMP2 RBM39 SF3B5 SPINT2 STC1 IPO7 GNA12 PDLIM1 ACTR1A ICAM3 EI24 EPB41L2 CXCL2 LMO4 TACSTD2 CD81 MT1M YWHAE SRSF2 CD24 TCEAL9 TFPI DCN CDR2 EIF5A MAFF IGFBP7 BBLN VDAC2 TAGLN XBP1 SFRP2 SACK1H ITPKC SEC61A1 ZFP36 RPL10A ZNFX1 PDHA1 CD46 MYL9 JAK1 HLA-E ARF3 HMGA1 NGFR MDH2 MAX DDX3X HAPSTR1 USP11 HLA-A TARS1 ZC3H11A TSC22D1 ADRA2A TPM4 TAP1 BAG6 NDUFB9 OAF UAP1 TPT1 FKBP1A DNAJA1 RPS2 GSK3A SDF4 UBA52 TWSG1 SPTSSA SRPX RPS3A LIF TIMP3 S100A16 IER3 ATP5MC3 NFAT5 TBX2 ETHE1 LRRC41 NPEPPS ACVR1B RPL23 CEBPD ZBTB7A ANXA2 RPL29 CMIP KDELR2 CEP97 LSP1 CBR3 MMP9 EMILIN2 FXR1 CS ATP5F1A PAK2 KRT18 PSMC4 SERPINE1 SPSB1 ANXA1 CRY2 MIDN IER5 TRIM22 CHRD PIM3 PTBP1 PEA15 BLOC1S6 SMIM3 GASK1B PTDSS1 CITED4 PRRG4 CPXM1 MKRN1 GPX4 CXCL16 COL3A1 PLCE1 OAZ2 CPNE2 LHFPL6 KLHL21 SERPINH1 SLC7A1 JUN HLA-DRA CYP24A1 WDR1 YWHAZ ATP5MC1 AREG ANGPTL2 RPL11 MCL1 PLIN2 ADAMTS9 RPL31 UBE2Z DBI MAT2A ARID5B CXCL12 FMO1 MAP1LC3B LRP1 SCN4B APOLD1 IGFBP5 GJA4 HSPA5 COL1A1 IGF2 MTHFS RPS29 CDKN1A SPON2 SERPINA3 TP53BP2 HTRA1 CAPNS1 MXRA7 TOB1 NR4A2 MRC2 C1S RNF31 C1R CDC42SE1 ECM1 VAMP2 HYPK NDUFA1 SPINT1 LGMN LDAF1 ZC3H12A SLC43A2 SVIL EBNA1BP2 AAMP HGS TMEM88 TAX1BP3 CCL4 GABARAPL2 IFRD1 SLC6A14 LDHA ACKR3 FBLN1 SLMAP DAZAP1 BOC APP POSTN RBX1 RPL15 RPL27 TWIST1 GGT5 CSRP2 NCLN PMP22 QTRT1 CYC1 ID3 HEXIM1 IDH2 TMED10 AMOTL2 IGFBP4 TC2N SLC12A9 TIMM50 NPDC1 ITGB1 FXYD1 KRT7 ELAPOR1 GAS7 ING4 DUSP1 SUMO2 CALM1 GNAI2 SRSF4 ENO1 CD248 COL7A1 EEF1A1 ZFP36L1 TUBB2B UBALD1 EIF3K PTPRF LRRFIP2 GADD45B CFD TFAM NOLC1 LAMC3 JUP ADAMTS1 HLA-DQA1 CNN1 HIF1A CRY1 EEF1B2 SCPEP1 EIF3B HSP90B1 PALM2AKAP2 ADGRA2 SAA2 PODXL CLDND1 STX4 MAP1LC3A FCGR2B FTL COL4A2 KRR1 PTGDS EDEM1 POLR1C RELA RGMA TM4SF1 PFKFB3 DUSP14 S100A14 PSMD14 EIF3C CRISPLD2 PDLIM5 NBPF15 HNRNPA3 SLC1A5 HNRNPA0 TGFB3 TSPAN4 ANPEP P3H3 TINAGL1 FBXO30 TOMM7 CARHSP1 CDK5RAP3 NAB2 CAVIN3 PRRC2A SKP1 CTSD PSMD11 H2AZ1 TIPARP EGR1 EPAS1 C1orf198 COL5A2 MLF2 KLF4 IL1R1 MSX1 ST14 THY1 TNIP1 STOM RPS14 GTF2B BGN ITGB8 F11R VMP1 ATP5MK IGFBP2 NDUFB4 RPL30 ZYX CNBP WSB1 MMP14 MGST1 LGALS1 HUWE1 HIGD1A STARD13 OCIAD1 RPS25 HLA-DRB1 TRIO LAMB1 PALLD DUSP5 GABRP MT2A ENPP2 CD59 SYNPO EDNRB RPL12 TNN ITGB5 SEC31A PPA1 RPS10 RPL18A RAP1A COL6A1 DAB2 THBS1 DDX21 APOD RPL17 PDGFRB PTMA ATP5F1D COX8A SLC7A5 NONO ICAM1 H3-3A SERPINF1 AP2B1 DUT MAFG LAMC1 COX4I1 CD99 CKB CLK1 ATP5F1E NFKB2 SZRD1 SDCBP GLIS2 CPE PSAP RPS20 TRAP1 FMOD RPL18 EGR3 MTHFD2 LUM GSPT1 NPM1 PLPP3 PPP1CC RPL3 RCAN1 DDX5 TXNDC5 CYBRD1 COL18A1 PDXK PROCR MIDEAS RBM10 COL6A3 CERS2 LRRC75A RPL22 CSRP1 PLXDC1 SLC25A37 EIF3E PRCP CCL2 RPL13A SHANK3 RPS18 KRT23 RPS8 MMP7 NUCLEOLIN PLAT RPL14 INSIG1 DSP PROM1 S100A10 SEZ6L2 DMPK PRSS8 TMC4 RPS7 EMP1 MFGE8 IFRD2 SERPING1 FOSL2 RPLP1 MATN2 GBP2 RPS15 IRF7 ST6GALNAC6 PERP HMOX1 POLR2A KRT8 EZR LTBP3 RGS5 CREM BAG3 ITM2C IL6 MAP2K1 THAP4 TAF7 CCNK PLAUR CCN2 TGFBI ERH TOMM20 RPL41 STIP1 NPC2 LMCD1 PHLDB1 PTP4A2 DLL1 YES1 WTAP ISG15 CD74 HLA-B AMD1 SPSB3 NHSL3 CLDN1 YWHAH ATF4 BPNT1 EDNRA NRBP1 ST3GAL4 LGALS3BP POLR2E RPS28 TCP1 SCARF2 UQCRH EIF4A1 CSRNP1 RPS3 CYTH1 MYH9 CANX IRF2BP2 CHCHD2 SMOC2 CCL28 RAB3IL1 RPL23A VIM LAMP2 TSC22D3 SF1 TERF2IP TSFM GEM GADD45G TPM2 COL5A3 IRS2 SLC43A3 PMEPA1 MECP2 DNM1 MARCKS MTFMT SNU13 NR4A1 PALM BUD31 NDRG1 PHC2 ETS1 FOSB CEBPZ TOMM40 PXDC1 ELAVL1 OS9 CDH1 FBL ATP6V0C BHLHE40 NAP1L1 SPARC THBS4 IFITM1 RPL36 SCARB2 SRSF10 FOS CCNB1IP1 FBN1 NR4A3 CXCL5 MPP1 MYLIP STX5 SUSD2 SFRP1 BASP1 FREM1 C6orf62 COL4A1 RAP2B FUS TCIM MYADM HNRNPA1 ITM2A RPL27A GSN BIRC3 RPS26 AIF1L TMSB4X DHCR24 DHX9 MPRIP UBE2S CHI3L2 RPL37A PXDN LAMC2 SLC38A2 HLA-DPA1 AZGP1 CDC42 MARCKSL1 NNMT TIMP1 CD63 COPB1 H2AJ CFL1 ADAMTS4 BIRC2 S100A11 JUNB CST3 LUC7L2 SYVN1 PPIA ANGPTL4 SLC25A5 KLF9 MCMBP IER5L IL1B GOLPH3 RPS19 RPL35 RPS4X DOCK6 LMNA RPL39 RPL13 AQP1 C11orf68 TM9SF3 SRSF7 REV3L RPL34 CYP1B1 RELB BZW1 RBM4 LAMA4 KRT17 MSANTD3 GPBP1 SLC2A1 NANS LYN DUSP2 NFKB1 SELENOP SDC4 ADAM33 TUFM TUBB4B PATJ PPP1R15A RPS24 NBPF1 SPARCL1 ITGA2B RPL21 CXXC5 HSP90AB1 APEX1 TSKS

Column: 1755-8794-4-77-S1.XLSX-Jechlinger_et_al_2003-Symb
Genes (115): THBS1 SRM RRAS DCN PKP1 BCL3 SDC1 FZD8 CTSZ SLC3A2 SERPINB5 TGM2 KLF2 CCN2 CXCL1 SPARC TNC INMT ADA NUMB IFITM3 TSC22D1 NRP1 MYH9 B2M PCOLCE COL6A2 PPIC ATP1A1 CHKA EPCAM CDH1 CDH15 DUSP1 CFH PMP22 PLA2G7 CCK HIF1A BMP4 ATF3 INHBA GAS1 HSPG2 PROCR EGR1 VLDLR SDC2 TIMP3 PDGFRA ITPR1 STAT5A NNT ITGB5 SLPI ID4 TGFB3 SNAI1 IRF7 S100A8 BTG2 CXCL5 PHGDH RARA MMP2 GALK1 IL11 ARHGEF1 FMO1 PRKCZ F3 PTPN22 AMD1 VAMP8 SGK1 CTSH COL3A1 FOS MTHFD2 JUP ID2 PADI2 ASNS OCLN HMMR FOSB TGFB1 UPP1 ACTN4 GRB7 DAB2 TIAM1 PTGS1 ADSS1 PAFAH2 STAT1 IFIT3 FLNA PTHLH IFIT1 CDH2 COL6A1 CTSB DDR2 ISG15 CYP1B1 VIM TNXB PLK2 KLF10 BCL6 HTRA1 ID1 PDGFRB CTNND1

Column: 1755-8794-4-77-S1.XLSX-Raouf_et_al_2008_lumvsbip-Symb
Genes (1657): SCNN1A CNN1 PTGER2 RPS4X F2RL3 CD69 DYNLT1 TMED9 LOXL2 IER2 TPM2 ST3GAL4 SIX5 TOR1B ZNF485 ADGRB1 EXOSC6 RBFA TRAK1 HEXD KAT2A IGFBP7 LSM6 ECI1 NT5DC2 ARHGAP32 EHD4 SMARCD2 HACD1 FIG4 PLEK HIBADH SERF2 KCTD13 PLEK2 TRIR IGFBP6 CFD RBP7 CHD1L SLC16A2 YBX3 PLS1 AMDHD2 RPS11 EHD2 HTRA1 ARHGAP4 GBF1 HEXA POLDIP2 TACSTD2 IFT172 ZNF263 SLC2A1 VIM SLC9A1 PSMB2 COL16A1 PRSS8 ITSN1 MAFK APLP2 MEA1 LIN7C NECTIN1 PNISR NOXA1 PEX5 MUC16 AGK SKP2 SLC44A2 AIP PPFIBP1 SH2B3 HLA-DRA G6PC3 MEGF6 ADNP2 PSME4 KCTD11 ZNF746 ARMC1 CISD2 NUDT14 ATP6V0E1 RECK TAMALIN CYP1B1 TM9SF4 LXN NOL3 CCDC9 MYO5C TOR3A EVL PTPN11 BET1L RRM2 NHERF2 ZFP91 PDLIM7 CIDEC LSM5 BLCAP TIMM13 PSMC6 ACTN1 GLIPR2 C2orf15 RPUSD3 PIGZ FASTKD3 TPCN2 ETV5 MLEC KMT5C FOXQ1 FBXO30 MARVELD2 CLASP2 ACBD4 GTF3C3 TSN SAFB ACTG1 SEC11C THY1 SGTA DAGLA PYGO2 VPS37A SLC11A2 SENP6 TMEM54 SPARCL1 MRPL34 CRADD HPS6 RUSF1 ABCB6 PERP AHNAK VPS39 RAB22A SLC2A4RG HACL1 EFNB1 ECSIT VMA12 NXT1 CAAP1 BCL2L2 ARMC6 RBM34 SNAPIN PDXK DPCD NDUFS4 RAB36 PAPSS1 SMARCE1 NEDD9 IRX3 CA11 DNTTIP2 TMEM222 RHCG FBXW5 NDUFB2 PRKX KIF2C CD2BP2 S100A6 NDUFA13 SMG1 ATP6AP1 GSTO2 ADIRF PNKP ICAM3 MED23 SLC16A1 MGP YARS1 CHST14 TMEM160 LAMC2 FAM50A EPHX3 EML3 NUP188 ERLIN1 GAS6 SMNDC1 MCM3 H1-0 CYB561A3 INHBA CDC42EP2 HBEGF DCPS SREBF2 ECHDC1 CXCL2 NR2C2AP HOXA5 MRPS21 IPO13 TSKU PHLPP1 RIC8A GDI2 PCK2 DDX27 SLC35C1 SLC12A7 CLASRP OXSR1 TAX1BP3 MYO1E B2M AMOTL2 CBX1 RNPEPL1 IL1R1 UQCRC1 BIRC6 DDAH2 SLC71A1 ARG2 ARFGAP2 PIH1D1 TMEM79 SUCLG1 MRPS35 A4GALT TBCCD1 ZC3H8 LMCD1 DST PCGF1 ANO9 MRPS16 ATIC RNF185 S100A8 PHLDB1 FDCSP CHSY1 A2M UBE2Q1 HAPLN3 ACOT13 RNF20 DBI TRIM8 NID1 C6orf62 NFYC MGAT1 TAX1BP1 PFN1 CLMP NUP205 TM7SF3 PLP2 EML2 KRT86 MTA1 PDGFC ZNF589 TIMM9 ITPR1 TAF7 BPNT1 ELAC2 DHX40 PEF1 CXCL3 ATP2C1 ARHGEF18 GPX7 ZFP36L1 TERF2IP IER5 RIPK4 TMEM41A MCM5 MAGEH1 AP1M2 PSMD2 KLF6 KLF13 UBXN4 VAMP3 PGD MAL2 E2F2 TARS1 FAM43A NPDC1 PAK1IP1 NCK1 CDC42EP4 SLC14A2 CHST12 AHR VBP1 CIZ1 TEX2 SLC27A4 LAMTOR1 TUFM CNN3 CDC20 FNDC3B DNAJA2 JUN SLC19A1 NUDT16L1 LRRC8E ASCC3 CCDC102A EHMT1 LSM12 PYGB EVI5L SLC25A37 IDH3A TRAPPC2L NPLOC4 CORO6 NDUFC2 RPS3 SLC4A1AP ATG3 ISG15 STT3A NDUFB10 PRPF38B SERPINB5 ARL4C NCOA4 TMEM69 GADD45A MISP MACROH2A2 ITM2A PLAAT4 DSN1 POMT2 ANKRD13A WWC1 PIK3R4 VIPAS39 COL6A2 PES1 PISD TXNRD2 BRI3 DUS1L PNMA1 REL PER1 PPP2R5B GABRP IK NAPRT VILL UTP6 CDC26 CITED2 LYPD3 TMEM147 TBC1D10C TFEB CTSA WRAP53 TGFB1 GGT5 AP5S1 ODC1 TRA2A INTS10 SMYD3 PI3 LDLR ILF3 NEURL2 PWWP2B PGLS LMBRD1 SYNCRIP CDC40 GYG1 BRD4 ZRSR2 NOB1 SDHB POC1A TSR2 EPPK1 COPS7A ACP2 RAB8A EIF4A2 PGM2 ICAM2 ANKRD37 SLC35A4 RTL6 CDK2AP1 EEF2K SBF1 SERINC1 ESPL1 C1orf159 MAPKBP1 FBXO6 MED18 PPL PCNT ZNF593 MRM3 SERPINB6 WFS1 ZFAND6 FEZ1 EPHB4 MFSD1 MSI1 SECTM1 POLI EIF3G PRPF18 KCNN4 PPP6R3 GLRX5 XDH HMOX2 NPEPL1 WDR81 SNX12 GRWD1 EMP1 UBE3C TARDBP SOAT1 RAX2 TLCD1 TERF2 GSTO1 RASAL1 PHYHD1 SFT2D1 GALNT7 GNAI2 SGMS1 PARP1 SLC25A22 AP3B1 MUC20 INTS15 BAZ2A FANCI ARF6 RNF123 CXCL1 PLK2 BLVRB YAE1 KLHDC4 S100A14 MRPL38 PHPT1 PTTG1IP COPS5 KCNK1 ADRB3 CALR SORL1 COL6A1 MRAS ARHGEF5 TOMM70 IGF2BP1 AFG3L2 FARSA ZSCAN9 INO80E TLE3 PACSIN2 MAPRE1 POLR3E CD248 PBXIP1 FZD7 PPP4C ABCA3 ALDH1A3 ENG DIMT1 MIEN1 CCT4 TBC1D7 PUM3 KDELR2 TEDC2 FAM199X TIMM8B LCP2 ACTN4 S100A7 RIOX1 HGS CLPTM1L LYRM4 TACO1 NDUFB7 NIPSNAP1 TM4SF1 WDR13 CBR4 ABHD12 HPRT1 EVA1C SLC25A19 C8orf58 SKA2 FAU CNOT2 PPP1R11 HDAC10 PSTK SLC25A1 TFIP11 ARRDC1 TMEM120A USB1 SLC2A11 SGSM3 DCP1B MFGE8 IFT54 NGFR WBP1L ASXL1 RGMA SOX9 NAPA CCHCR1 SELENBP1 SLC35E1 COPG1 YIPF2 TUBA1C ERBB3 DNAJC16 CA2 PSMB7 DDB1 BTK MMS19 EXOSC4 OAZ1 C1orf50 AKAP1 MYBL2 EFHD2 SMYD5 SUPT6H ZNF143 GAPDH AUP1 OGFRL1 KRT23 PSMB6 FRAT2 HDAC1 S100A2 LMAN2 HCK GPX2 POLD4 ANXA3 ELL3 ATP5PO CASKIN2 CIRBP PDE6D KIAA1191 ACAD8 ACTR6 EIF3D SHOC2 ERLIN2 NFKB1 NELFE POLR2B PLXNA3 TP53 MAT2A ARHGAP22 MRPS2 KHDRBS3 GCAT RBM4 CLNS1A MRGBP IDH2 THEM6 PCDH1 MLF2 METRN MVB12B ERGIC2 HLA-F YWHAG RNF113A ELMOD2 DDX39A FJX1 CBX4 BCORL1 NCF1 TMEM101 S100A16 RBBP7 LSM4 COPZ2 SUV39H1 SRRM1 NDUFA7 PAK2 EIF2B5 CMTM6 ASH2L SUSD2 EZR CSNK2B IPO8 PCGF2 GPX3 KRT17 ZDHHC5 HIF1AN FBXO11 TFB1M CDH13 INF2 TYMS CAMSAP2 MRPL41 TXLNA DCUN1D5 YTHDF3 ATP2A2 NFE2L1 ADGRG5 AAAS ARPC1A C11orf71 DENND3 LETM1 SNX3 TLNRD1 MIF NAT9 LAMP2 ZNF219 TSLIG3C TRAM1 RGCC TCTA CAV1 WDR82 METTL5 PI15 TUBGCP2 GART YY1 COQ3 MCRIP2 AVPI1 IFI44L MTMR11 APMAP COX5B GNE FURIN PAXX SYNGR2 TIMM50 CFB SH3GL1 ZC3H7B ITGAE HTR1D ADGRA2 ATRN ATG16L2 MRPS22 GEMIN4 EMC4 HSPB1 LMAN2L PRORP MAP1S PPP1R14A CCND1 TRABD KIN RASSF7 HYI BNIP3 CPSF1 ITGB2 SERPINF2 SUGT1 PAFAH1B1 ROMO1 ADCY3 CD9 REXO2 PAAF1 NOL8 ELOVL1 HMGCS1 SUSD3 RMND5B DUS2 NIP7 ARPC5L TF OVOL2 NDUFB8 ISG20 MRPS34 COQ8B TMA7 ADCK2 UGDH EVPL KRT5 PEX11G MED25 VKORC1L1 EFS CBS RRAGC IGFBP4 POLR3GL PGRMC1 PITPNA KLK5 FHOD1 PSMB10 DYNC1LI2 MMGT1 CRLS1 PIAS3 SUN1 SNRPG PBX3 RPL30 NDFIP1 PHB1 FANCD2 EXOSC5 RPF1 PRADC1 TNFRSF21 NTHL1 ANLN CDC50B GAK DLGAP5 NCBP3 ANXA1 B3GNT5 FBLN1 SDC4 RIN3 EMILIN1 SRA1 TOMM7 LRP10 PVR TNIP2 STK11 CHD4 BAIAP2 CX3CL1 DDX49 VDAC1 UCK1 PURB PEX13 MPHOSPH6 SRSF1 BOK CAPG ETFA CD55 ANPEP DYNC2I2 F3 BSPRY NUCLEOLIN HNRNPH1 SLC35F2 ASCC1 NDUFB11 LYN UIMC1 CNOT6 VAT1 DDX41 TRIP4 DESI1 JADE1 PPFIA3 PROCR TTLL12 DOCK9 NAP1L1 INTS3 ACAT2 SLC16A5 SACK1F PPP1R3D QKI PSMB1 RNF130 HSP90AB1 LTC4S ITGB1 VPS35 NOL11 KCNK17 CTDSP1 TBL3 MED30 PANK4 MAN1B1 CMTM8 PPP1R14C PPP1R16A ACTG2 GGCX TLE2 DHRS1 TOMM34 CCL2 LFNG COPS6 NUDT21 CDKN3 HAUS4 KLF16 MOB3A TM7SF2 ANKRD9 MMP7 TMEM134 OAZ2 TBK1 POLR2I GNPDA1 PARK7 PALLD MMP15 ING1 DNAJC4 DEF6 CHST10 PPOX H1-4 RRS1 RETREG2 KPNA6 EMD FBXL15 TTLL5 TOMM20 SLC7A5 RAC3 SYT8 RHOT2 POLR2L FOSB POP7 TPT1 CIAO3 COL7A1 TMEM121 TRMU SLC17A2 YWHAE WDR75 PROM1 ARHGAP27 UBALD2 GSTA1 NOSIP GON7 CAT BIRC2 UQCRH TRIM28 TIGD5 SFPQ PDCD5 DHRSX VPS9D1 PCBD1 CHIC2 TAPBP LRRC24 POU2F3 PIN1 STARD10 PEPD C11orf68 C19orf33 PPCS EIF4E2 GTF2H1 UHRF2 KRTCAP2 INO80B DYNLL2 FAM20C NHERF1 PPP4R3B TMPRSS3 LAMB1 KLC2 GGH NCOA7 DHX32 PUSL1 TMEM14B SETD6 TMEM47 GJA1 PARP12 SHROOM1 EIF4EBP1 COLGALT1 PPRC1 AKIRIN2 AVEN BLOC1S1 NDUFS8 MAP7 RPUSD1 LRPAP1 CAPN1 DNAJA1 MED12 ZNF576 PPID ETS1 KIAA2013 PLSCR1 RUSC1 RHOV IRF1 IRAK2 HSH2D LAMP1 SUGP2 FASTKD2 SFN LTBP2 HK2 PTPRCAP ROCK2 CPLX1 SPG7 UBE2E2 ENO2 MXD4 ZSWIM1 UCN2 ST14 DCXR MYEOV GTPBP6 DCTPP1 ADSS2 SLC25A23 PRSS3 MICOS13 ITCH POR C10orf95 THOP1 LENG8 TNF MMAB PHB2 NOTCH3 CEP192 MICU1 MRPL28 MLLT11 IDO1 ADAMTS10 SOX4 LDLRAP1 SPATA20 LMNB1 SEC23B LSM7 TYRO3 RNASEH2A CARD19 MBIP IFT20 LAMA1 DUSP23 RAMAC TRIP6 NUP58 MPDU1 CHPT1 NAB2 ADCK5 GUSB HLA-DRB1 TNPO2 ELF4 KHSRP IQCN CDA CPXM1 MCM6 SAT1 KPNB1 BCOR YIPF1 SLC4A7 GNB1L CLDN7 PHF5A CAMK2N1 NPFF GUK1 NTMT1 RXYLT1 ALDH2 HMG20B RAB25 PLAAT3 SYDE1 PRXL2B ATPAF2 PLSCR3 CCDC90B TMEM123 FADS3 CRIP2 DMWD RABGGTB ZNF165 KCTD12 VTCN1 BRD2 FBXO2 GPC1 PDAP1 TSG101 SREK1IP1 TRMT112 TSR1 NDUFA3 MFSD2A SYNJ2BP PRELID1 TIAM1 TRPT1 PSD4 NDUFV1 POC1B OBSCN PFKP FAM107B POLR2D EIF3I ASF1B APEH SEC22B JAGN1 CDK14 FKBPL MAP2K2 ID2 BPHL ENY2 ING3 AREL1 YIPF5 TTYH3 EIF3M LAS1L STRN3 DCAF5 PLA1A BUB3 SLF2 DHFR2 SLC20A2 RPS5 CLDN1 NUDT8 CDR2 CBX8 STMN3 EEF1A1 HSD3B7 OGFOD2 RAP1GDS1 HMGB2 SIPA1L3 MRC2 CEP170B NUTF2 NQO2 MARCO TRAF2 HYOU1 DIAPH1 AKT1S1 TK1 SF3B3 MTMR14 NACC1 NSMCE4A C20orf96 SNX8 SLC25A10 MRPS15 ST6GALNAC6 MYO9B SAP30BP CALU PLD2 UBE2J1 PSMC3 LGALS1 THTPA RPL37A RRP36 CLEC11A ATG10 CYYR1 SH3D19 SRSF9 COX4I1 ZC3H12A CALML3 KCTD5 BLVRA RPL23 RPA1 GGNBP2 TXN ABCB7 GFOD2 MAN2A1 WDR18 SBNO2 PSMA7 OGFR PRSS22 GMEB2 HES2 DCHS1 QDPR ABHD5 CHST3 SERPINA3 ELF3 TOM1 PLEKHH3 ARB2A PLOD3 SPTLC1 CXCL16 CORO1C RPP40 CIT VARS1 TPRN DLL1 DEFB1 C19orf53 FGFBP1 ACTR10 KLF5 SARNP ARF5 NIPSNAP3A FXR2 TNFSF10 RAP1GAP PPP2CA ESYT2 ITPRIP NR1D1 NCLN NPC2 HYAL1 CENPB LUZP1 MCM2 MAPK6 HSPG2 CHTOP ACY1 NINJ1 MMP2 ATP5MK C8orf33 BRD10 FAM53B PPM1B RNF167 GNA13 NUP107 CAPZB PLEKHF1 SSR4 SMC3 SUPV3L1 ZDHHC12 SLCO4A1 TRIM11 WAS ADISSP JOSD1 PFKM TRIM25 KANSL1 KCNMB1 CPSF2 FDPS RRP1B ACADS CSF1R FSAF1 DNAJB11 MRM2 KLHL2 RABL6 TNC TRAP1 PPP1R10 GINS2 JMJD4 RPS4Y1 ETV4 HABP4 CEBPZ PAFAH1B3 DBP FGD5 GTF3C5 UBN1 CREG1 MAP3K8 SLC52A3 BRD3 MNT ISOC2 PDLIM3 RAD23A PRRT3 SPATA2L ANP32B MST1R RNF24 C1orf116 USP25 DDRGK1 CDCA5 SIAH2 R3HDM1 CDC34 SQOR NDST1 COMMD7 KLHL36 ARHGEF16 APPL2 TMEM41B LPIN3 SUMO3 EEF2 WEE1 MGAT4A TIMP1 KRTCAP3 LRPPRC BAG3 AOX1 TMEM63A ITGA5 POLD2 ZFR CXCL5 TP53BP1 CNOT7 WDR3 FKBP1A TMSB10 IFT25 PI4KB SLC6A14 ANKK1 BRAT1 ARHGEF3 ARHGAP12 BSDC1 IFI30 USP7 ZBTB5 GLIS2 UBE2G1 PLXNB1 TPM4 STXBP2 LAGE3 IRX4 YPEL2 ZNF707 ZHX2 GORASP2 ZNF341 IWS1 CCDC32 AAMDC NNMT REEP6 CRABP2 EP300 DOCK2 FBN2 VGLL4 CXCL14 PFDN2 LAPTM5 GAA CPOX SCAP PECAM1 SPACA9 CEBPB TNFRSF14 COL14A1 SCCPDH DUSP1 NR1D2 STS INKA1 KCNH2 CSRP1 STK40 GSPT1 XPNPEP1 RPRD1A NKAPD1 KRT7 XIAP EHD3 PDE3B EXOSC7 FAAP100 TWF2 INTS7 RPUSD2 SPRY2 ABHD16A TCHP ITPK1 PRR15L PIP5K1C PKN3 LHFPL2 CALM3 NEIL2 RAD23B TECR NDUFS7 RAB4A DOCK6 RBPMS LPXN MYCN PMF1 RPL39L BMS1 DPH7 SEC23IP RASSF4 GSTP1 DKC1 HPS1 MRPS28 ACCS FNBP1 NAA50 EIF2AK1 DOHH TMBIM6 FBL LENG9 TROAP RABEP2 NELFCD CYBA SH3BP5L S100A11 CNOT10 CTSD RNF19B ZNF503 CLMN DPYSL3 RAN DPP7 PPIB ARHGAP29 OIP5 IL10 ECH1 FBXL12 ATF5 SERPINH1 FAM120A PHLDA2 DPM2 ZNF22 GNAZ DDX56 SMC1A SDHAF3 EPCAM MUS81 LGALSL PLSCR4 PYGL MIB2 RAB4B DNPEP SIRT7 EIPR1 TPRKB PPFIA1 EIF4A3 GNA12 MRTO4 RPS27 GNL3L POLR2A FHIP2B MCAM P4HB MRPL54 HID1 OGA TOMM40 IMP4 CPAMD8 USP5 GABARAPL2 CLCN7 CYB5R2 ZBTB47 DXO BBOX1 FAH SKAP2 SELENOT SRPX2 JAG2 NKAP REPS2 ZFP36 CYSTM1 SOX10 SMG8 TEDC1 HNRNPLL ITGA2 COA3 GMFG IPO4 MIF4GD CLASP1 PSMB3 RHEX WDR12 DHCR7 TLR1 DDX55 TMEM61 GRTP1 LYSMD4 BLOC1S6 SLC2A8 MESP1 R3HDM4 RESF1 AFMID ZNF425 COX10 TRIM56 MRPL23 MON1A ZMYM4 SNX17 XPO1 TNFAIP8 NTAN1 ACIN1 ZNF569 SLPI LIF TMEM158 FUNDC1 CDO1 YTHDF1 CGN GCLC YIF1A GRPEL1 TSLIG3A PDXP NAGPA ZCCHC9 RSRP1 PRMT3 TFAP2C CLDN23 AZGP1 LRRFIP2 SCAMP2 MPV17L2 PON3 TPP1 MOCOS PSMD3 RPL28 RP9 SLC39A1 C1orf174 SAV1 RNF26 TNFAIP2 CEACAM19 PSMA2 MAN2B1 CPNE7 SCO1 PSMA4 TRRAP HOXB9 ACAD9 INAVA ZNF532 ZBTB17 GALK1 DHRS7 ZNF467 HOXB5 F2RL2 NDUFS6 C9orf40 MDH2 MAPK13 CCDC71 MLST8 PIP4K2C CHMP4A TEX264 POFUT1 NMRAL1 INHBB LIMA1 PLLP SLC39A3 ELP2 SUMF1 RFX1 H2AJ TRIM21 SF3A3 TIMM17B KLK9 CLIC4 GAS1 SF3B5 ATG12 ZNF609 YBX1 GPN1 TCN1 KCTD3 ELF1 FARS2 CCNQ BTN3A1 ASB13 CEBPD CYB5D2 TUBB2B COPB2 ISG20L2 CLK4 IGFBP2 SATB1 NDUFA11 DAPK3 LRP5 RAB7B RNF25 SMARCA4 PAWR PSMC2 CC2D1A CYP27A1 CALML5 PTPN18 SRD5A3 RGL1 NSMF MAP4K2 IL24 LITAF CCND2 PPIL4 NME3 ALCAM ARL8B CPNE3 ARHGEF10 PGAP6 NHSL3 NUP214 UBE2F CZIB HEBP2

Column: 1755-8794-4-77-S1.XLSX-Raouf_et_al_2008_myovsbip-Symbol
Genes (799): LIMA1 WRAP53 LSM12 CAMSAP2 PRMT3 HNRNPLL SFPQ CCDC97 ZNF569 TNC RBBP7 ATP5F1B S100A14 SF3A3 SAT1 ASF1B CALM2 C8orf58 ITPR1 SLC35F2 CLCF1 VEZT CTHRC1 BIRC2 RAB36 APOD GGNBP2 EIF4A2 PPRC1 MPHOSPH6 P2RX4 AUP1 GPX3 MIEF1 MRPL37 PCNT NDST1 EXOSC5 ANAPC5 RPS27 RAD23A METAP1 ADGRG5 MSI1 SLC25A26 TM2D1 CPLX1 RAMAC PTPRCAP MRPS7 ITGB2 TKT TM7SF3 COL14A1 ZSWIM1 RAN ENO1 TCHP ABCB6 RAB7B NOB1 ZBTB44 WDR75 TFAP2C STAT2 COL6A2 NHEJ1 LAMB1 CD9 ANKK1 TINF2 TOMM7 IPO4 ZNF143 ISLR2 EP300 TSSC4 IGBP1 MAP4K2 FBN2 FNDC4 ZNF513 DNAJC16 SERF2 TLCD3A BAP1 ABHD12 FBL GTF2H1 NACC1 HSPG2 NCF1 ARMC6 PIN1 NUP107 TPI1 YAE1 VPS37A IL1RAP FBXO11 GMFG PPP1R3D BHLHE41 RHEX PSMA7 ARHGEF3 TBC1D2 VAMP8 DCP1A CAD EIF3M DGCR8 SLC38A1 PSME2 LDHA HSP90AB1 F2RL2 PI15 NPC1 CCDC90B TRMT112 SOX10 SYDE1 CIT SMARCE1 GLMP MRPS34 CRYZL1 TMEM79 ALG12 SERPINB1 HPRT1 SERPINA3 FURIN TMEM47 CDC26 SLC2A1 ZNF746 NAB2 IGFBP7 PGAP6 MAP3K11 HYI EVL HEXA TERF2IP SMAD3 UHRF2 UTP11 CCL2 PAWR LEO1 TSC1 MMP7 CHD1L PHF13 MYC YBX1 GPT SUV39H1 AGPAT2 TAX1BP1 BTG3 CSF1R FKBP5 SLC14A2 KLF13 GAA ST3GAL2 PLEK LGALS3BP NGLY1 SLC35D2 PDCD6 CPXM1 PLK3 RAC3 PLXNB1 ELP6 LAMC2 KCTD5 CPNE3 NCSTN C1RL SRPX PPCS ANTXR1 POLR3E EEF2 SNRPG COL3A1 ITGB1 SYNCRIP CST3 RRP36 SRSF9 NQO2 TWIST2 LAPTM4A LMNB1 BGN SECISBP2 MMD PIH1D1 REPS2 ANP32B TPT1 TF NIP7 NFKB1 GCLC MICU1 MRM2 SRM TXN ARHGDIB CHI3L1 LUZP1 DHFR2 S100A7 TFEB CMTR1 ELF4 FNDC3B ECHS1 LMOD1 LRP11 L2HGDH DUSP11 NECTIN1 RPS11 ORAI3 UBE2T DUSP1 IGFBP6 CLASRP CDH13 SOAT1 PPP2CA SBNO2 LAPTM5 RAPGEF4 GNA12 RAB4A C1QBP CTSC TMEM222 FASTKD3 NUTF2 SSBP2 SLC39A14 DCPH1 RPA1 VSNL1 DST SMARCA5 THBS1 EFNB1 SPATA2L TMSB10 KDELR2 CCDC102A SREK1IP1 NAT9 POLR1F PSMB5 CDC37L1 PCOLCE MED4 RPIA RAD23B CD2BP2 OAZ2 TMEM204 SCD5 PIK3C3 REEP3 FZD1 TYMS JADE1 SNAPIN ZNF467 EIF4EBP1 ARG2 RPL18 HDAC10 DESI2 GNAI2 PARP1 PYGO2 PRSS3 TGFB1 PSMA2 ENY2 TERF2 ZBTB47 C20orf96 LARP4B DEF6 SFN NDFIP1 TAMALIN RNF24 SPON2 BHMT2 RCN2 WDR82 IL13RA1 ABCB7 RCBTB2 PTN MNAT1 SQSTM1 CCN1 KDM5C ECI1 LRRC8A MAD2L2 SOD1 SKAP2 NDFIP2 KLF6 TNNI3 CALU MICALL1 NCK1 PRPS1 RPP40 REXO2 RUSC2 DIMT1 AKAP1 CMTM8 PDE3B JTB SNN PLSCR3 SERTAD1 PDIA6 RAB15 B2M UQCRH VMA12 NDUFA11 CFL1 MAP2K1 LYPD3 LSM6 CALR PAAF1 PSMD14 C2orf15 GGCX UGDH ADAMTS4 IPO8 TIMM13 ACTR10 NDUFAB1 TMEM25 RIN2 STX5 CDH11 PELI1 RACK1 TMEM9 USP5 PHB2 SETBP1 ID3 CBX8 DNAAF2 GAS6 TOMM40 HCK CLYBL BOC ERLIN2 IFT54 CENATAC CFDP1 TMEM147 FBXO30 ACIN1 R3HDM1 CHST10 ATXN2 UBE2M CKAP2 MED30 ANO1 LGALS1 RECK TMEM139 ZNF74 GSTO1 CROT NNMT DOCK7 NOL8 LPIN3 RPS4Y1 SMYD3 ZCCHC9 CMTM6 PFN1 DAZAP2 NT5C3B ARPC1A SCAMP2 MTA1 RPS20 TBC1D10C PECAM1 KLF9 TMCO1 ADGRB1 CELSR2 LRP10 TOM1L1 RNF10 INTS11 CHD4 MGP CCT4 SVBP RXYLT1 LAMP2 BCL2L2 IL6 PSTK HOXB9 PCF11 CHCHD1 INTS4 BTK HSPA13 PNISR LAMTOR5 SERPINB6 CCDC71 RSL24D1 PHLDA2 CREB3 NPC2 NDUFS4 CD69 GUSB SLC2A4RG PPP1R14A TUBB2B ACTN1 MAPKAPK3 EVI5L BRD3 ELP2 RAB8A MYH9 SLC29A3 RPL11 ZFP91 CYYR1 SLC25A4 RPL23 EMILIN2 RNF130 CAAP1 CLIC1 FAM120A HMOX1 TACSTD2 TPP1 HIKESHI WAS MEA1 CXXC5 ATMIN CISD1 CSTB PURB PPP1R14C RBM4 CSRP1 AGO2 BMP7 LAPTM4B ISG20L2 LARGE2 UBAC2 USP15 ACTA2 TNFSF10 S100A2 NTF3 HDAC3 SLC71A1 COL7A1 TVP23B ZNF219 UBIAD1 TMBIM6 TUBA1C GTF3C3 MCM6 TARS1 GLIS2 GPX7 ATPAF2 ATRN MRPS14 STIP1 RHOA PPIB DHX15 ADRA2C F8A1 KMT5C TRMT61A EPAS1 PBX3 CLK4 PLK2 FSCN1 FAU PCNX2 AGK PAK2 NPHP3 B3GNT5 FAM50A LYRM4 EMC7 PFKP EIF3D PTTG1IP DPYSL3 MYCN DOCK2 THRA COL9A3 CPE SERINC1 PHPT1 PIP5K1C CDC50B LCP2 ANGPTL2 VHL H2AJ TIMM9 TMBIM4 BLVRA KRT86 IKBKB ITM2A TMEM69 ANXA1 C1QTNF2 TCF4 POLDIP2 UBE3C SERPINB5 GART KCNN4 ING3 TRAPPC2L CCDC3 SUMF1 EML4 PPOX TIMP3 RNF166 AOX1 EIPR1 ADGRA2 SERPINE2 GGH RPS5 ATP6AP2 CORO6 CYBRD1 E2F2 RPS4X TMTC1 VARS1 RASL11B CTSK SUSD3 PHLDB1 SNX22 FERMT2 RPF2 SELENOT TXLNA NID1 COL6A1 ZC3H7B METRN PEPD CDK2AP1 DHRS1 FKBP1A HDDC2 H2AZ1 EEF1A1 ERGIC2 JAM3 MRPS26 KCNH2 HADHB FADS2 MCM3 ZBTB7C BAG3 TUBGCP5 TRAPPC4 NR2F6 YBX3 CLASP1 BCL2L13 PSMC3 ALDH9A1 MXRA8 NABP2 HOXB5 SRSF11 H1-10 SBSPON RPL37A DAPK3 LAYN NOP58 IRF2BP1 DLGAP5 BZW2 ABCC3 ZFR PBXIP1 TRIR DNTTIP2 RRS1 ARMCX1 TMEM128 PYGB KLHL2 IL17B PPP4R3B NEDD9 SDHAF3 TRIP12 ATG10 TECR PDE6D MRPS18A DENND3 DNAJB9 PARK7 CSGALNACT2 EIF3L PIGB ALDH7A1 ADAMTS10 AKIRIN2 ODC1 CLEC16A HBEGF ZNF232 SLC30A7 PYGL SEC22B PRPF18 SNX12 SLC17A5 APMAP GEMIN4 CCNH SIAH2 S100A11 YPEL5 ATP2A2 OIP5 FXR2 UBE2F VGLL4 GAPDH DCAF5 ASH2L HACD1 CDC20 MRPS22 MKRN2 RRAGC PNMA1 SOX4 OXTR NAGPA CELSR1 RPUSD2 HK2 S100A10 CDC45 ICAM2 COPZ2 POFUT1 NFE2L1 COQ3 GCLM RPS17 PRDX2 SNRPA1 PHLPP2 STAC2 CAPZA2 KCNMB1 CLEC11A ZNF503 SLC16A2 CEP170B IFITM2 METTL5 ZFP36L2 CLMP SENP6 TPGS2 CEBPB LRP5 IL10 CDO1 PRSS8 DLL1 CCN2 WBP2 COX8A MAGEH1 ZBTB5 PTGER2 POLE3 BNIP3 RPUSD1 ZNF576 MMP1 BCOR MED12 GNAZ OSBPL11 MAN2A1 FAM174A SELENOW ACAD9 DNAJA1 RNF20 CEBPZ GDF15 VIM CAPN12 INKA1 AEBP1 RNASEH2A C19orf44 KRTCAP2 FTL B4GALT1 YIPF5 IGFBP4 MMS19 TNPO2 COPS7A NKAPD1 IRX4 GID8 DOCK6 ABHD16A ELMOD2 FEZ1 VDAC1 PHETA2 GUK1 NELFE STARD5 SYNJ2BP G6PC3 SNCG NDUFC2 KRT17 CPOX ARL8B CD248 BAZ2A CCDC34 ARMC1 CYC1 SETD1A TSPYL5 TPM4 MOCOS EXOSC4 SUPV3L1 BCKDK PPIL4

Column: 1755-8794-4-77-S1.XLSX-Liu_et_al_2007-Symbol
Genes (123): SERTAD1 SPATS2L CSNK2A1 EIF4E2 LRPAP1 MGP IRF9 GABARAPL1 GTPBP1 FDCSP CLTC IER5 RAD23B ELL2 NUP37 BCL2 TOB2 QNG1 FHIP2A CHPT1 PGK1 AGPS ZBTB20 CEBPD DCBLD1 RAB23 SRP54 MAST4 STAM ETS1 DBR1 AMMECR1 SCGN MAPT HNMT CCNY DNAJC13 NSF SLC25A25 LDHA CDC123 SH3BGRL ARPC5 GNPDA1 ACOT13 SSR1 ATXN3 NOL8 XPR1 LARS1 NEBL STK39 C7orf25 KDELR3 BEX5 SPIDR CNOT4 STC2 ELP4 SNX6 PRSS16 FLNB PILRB SCNM1 SNRNP25 ICMT MLF1 ZDHHC2 SWAP70 EZR FAM53C DPF2 ALG2 ECHDC2 GTF3C3 EMP1 ETAA1 PDE8A TUBB IRX3 RNF8 APLP2 THUMPD3 WFDC2 N4BP2L1 TICAM2 DNAJB1 CIRBP KLHL20 TMC4 PLP2 NDEL1 CXCL2 TPD52 AIMP2 ATIC ERN1 NUDT5 CD59 CITED4 YAE1 GSK3B MAPK14 PAK2 HS2ST1 DUSP10 ERBB4 KLF10 PSMA5 HSPA2 ETNK1 SFPQ KIAA1217 DHRS4 COPB2 PLAA MMP7 CSTF1 MAFF CASP8 WEE1 LTF DNMT3A

Column: 1755-8794-4-77-S1.XLSX-Jones_et_al_2004-SYMBOL
Genes (118): PRNP ATP1B1 AKR1C2 CCT2 MT1F DHCR24 CTSC SEMA6C PSME1 TNFAIP2 PLP2 NHERF1 JAG1 GADD45B TRIM28 FABP5 CAV1 CAVIN1 MATN4 NKTR GPI MT1X FZD6 PLAAT3 HNRNPF LGALS7 TIMP3 PES1 EPAS1 CELF2 EIF2B2 BACE2 WFDC2 MT3 ANXA11 PLPP2 GSTO1 CSTA PTHLH POLR2A PLAAT4 FAT2 SURF4 ERBB3 IMPA2 GPC1 MAEA TIMP1 GSTP1 MGLL SERPINB5 CTSL UQCRFS1 SH3BP5 CD44 SPARC CDH13 MUC1 DKK3 NDRG1 FSTL3 RAN UBN1 ID3 ID2 MYLK SERPINH1 DUSP6 MT1G COL5A2 COL1A1 ITGA3 SEMA3B ARHGAP1 SKAP2 AREG RARRES1 EIF4A1 ITGA6 LGALS9 PRSS8 TBX3 ATP1B3 MELTF MTHFD2 CD24 CBR1 SNAI2 PLAT SLC1A5 GTF3A SFN PKM MYC PRDX1 S100A2 BCL11A LGALS3 GLRX ZFP36L1 KHSRP FBL CX3CL1 SHMT2 CSNK1A1 PPFIBP2 BLCAP IGF1R SPRR1B TRIM29 PRSS1 CSRP2 QSOX1 PLXNB2 NLGN2 ANKRD36B TP63 S100A7

Column: 1755-8794-4-77-S1.XLSX-Chen_et_al_2007-Symbol
Genes (96): MRPL42 DTL DONSON CAVIN2 PCNA FOXM1 GPC3 TPX2 MCM4 PAFAH1B3 CHRDL1 HMMR PRC1 DST KIF4A ASPM BUB1B MAPK13 MT1M ARF4 CKS2 TYMS DCAF13 CENPU MELK ARFGEF1 CFL2 LAGE3 EZH2 SMC1A CCNB2 JPT1 DEPDC1 UBE2C UBE2T AURKA NDC80 RRM2 BUB3 MCM2 PBK ZBTB20 RAD51AP1 DCAF10 NUP210 CDKN3 DPP3 KPNA2 CDCA5 PPIF UHRF1 MAGI2 UBE2S ANLN NUSAP1 CCNB1 RACGAP1 IQGAP3 ZWILCH SMC4 NME1 CBX7 CORO2A CEP55 CDCA3 CENPK ARF1 CDC20 TIMELESS MOB1A TOP2A UTRN MAD2L1 RBMS3 TMEM33 SQLE CCDC50 ABRACL BIRC5 FANCI NCBP1 H2AX F3 SYNPO2 TK1 H2AZ1 PRR11 DLGAP5 AMOTL2 ZWINT CDKN1C KIF20A KIF23 KIF11 EBF1 HMGB3

Column: 1755-8794-4-77-S1.XLSX-Finak_et_al_2006-Symbol
Genes (540): RGS16 TRIO COL3A1 MEIS2 IL17D PRSS22 GSTO2 FBN1 SLC20A2 ATP1B3 DCAF11 AK3 C1QTNF2 TSPYL1 LHX1 NBR1 WASF1 HBD MRPL57 CCN5 SOX7 ELAPOR1 CCDC3 SERPINF1 MYO6 RAB11FIP1 CCL19 HTRA3 SPON2 DLC1 PIGK BIK KIAA0930 PRICKLE1 FOLR1 G3BP2 ATP9B PAX4 ZFHX4 RPL39L CARNMT1 IQCB1 LCE2C CASK ATP6V1E2 TFPI SNX13 TOP1MT PAM SLC39A4 MBTPS1 OXTR SLIT2 THBS2 TMEM237 FBXO21 F8 AKT3 MUC1 SNRK SOX17 EPN3 CLIP3 TPM1 EPHX2 PXK COL6A1 SNED1 SLC2A14 HDAC9 CCL13 MAP3K20 IGDCC4 CCDC6 CLEC14A BCL11A AGL RGL1 SCARB1 OGA RSPH1 GSTM5 PLD1 CRY2 THEMIS2 FCN3 DCLK1 GPR20 NRN1 LMCD1 NAGPA IGF1 PHLDB3 RCAN2 ZFP62 OSGEPL1 CNRIP1 CDH23 ECHDC3 ACTR6 PPP6C TIMP3 RHOBTB1 AUTS2 ATP1A2 PTPN3 NHERF1 CCL2 HS6ST2 FNDC3B KLF6 ATP1B1 BDKRB2 ALDH1A1 PITPNA ARHGEF5 NR2F1 TPST1 NUP98 SLC30A4 POLD3 MOB4 VAPA CXCR4 AZGP1 SH3YL1 TPD52 IL36B WDR3 JAK3 EMX2 FBXL16 PPP1R16B RUNX2 NR3C1 ZSCAN16 KIRREL1 VAMP8 CPT1C COL14A1 RASL10A ANO1 APOL2 FSTL1 CD36 STARD8 CDC50B FDCSP FBXO3 TNFRSF1A TNXB MYH14 PPP1R18 KLK2 H4C4 LRRC1 MLPH ADRA2A ESAM CDC42SE1 PDGFRA BAZ1A CLEC2B FOXA1 CEP104 PRAC1 FERMT1 BHMT2 COL15A1 CDH1 TRUB1 PRND PTGIS ITGB1BP2 NLRP1 LMO2 FABP4 TBX2 NR1H3 ITM2A ATP5PF CNOT7 SHANK2 HSPH1 CNDP2 AP1S2 SAYSD1 NR2F2 MFAP4 STAC2 CXCL2 HEY1 MSX2 CARD10 FBLN5 LAMC2 THAP4 CSPG4 FLRT2 TGFBI CHAF1B PDS5A AZI2 CHRDL1 ADCY3 LUC7L IPO9 MRPL43 IL16 DIAPH2 IRX4 C4BPA BSPRY FZD8 ESRRG PIGM SLC39A11 KLRG1 RALGPS1 PLPP1 S100A14 GPSM1 TP63 ID1 TEK NCF2 ASB9 IFI27 NRG1 IDS TRIM4 BBOX1 ZNF92 CHRNB3 DMAC2L MEF2C EIF1AX ADAP2 OFD1 UCHL1 LRIG1 EMCN CLIC2 PRCP OSGIN1 EPS8 DPT USH1C PPFIBP2 TNFRSF14 CD24 COL12A1 FGFR1 KLF5 IL1B CCNG2 TIMP2 PPP1R9B CDK13 IRAG1 SP5 CMIP MYCT1 ANKRD36B SIPA1L3 PLCG2 PRSS8 TFAP2B ITCH TMC5 LPL GGN FADS1 UBP1 SHOX2 FLI1 CAPN1 CCN1 PMP22 CISH KRTCAP3 RAB15 ST3GAL2 CLDN5 RBP7 CBLB YPEL5 CD99L2 SMAD1 KANK2 ZFP36 LAD1 LEPR SDSL PLK2 MX2 LENG8 SCYL2 LHFPL6 PCOLCE2 NUP133 BHLHE41 ADH1C HDC VAMP5 MFNG HOXA2 PNPLA4 TACSTD2 RNASE1 PRKCZ STARD9 MFAP2 SPINT2 HNRNPDL HEY2 CREM DLG5 ADGRE2 TP53TG3 SPRY1 FNBP1L ZHX3 FYN WSB1 PCSK5 RDH5 DOCK11 SERP1 F11R CHI3L1 RBM8A ARID1A LHX6 PTCHD1 PLEKHF2 LAMA3 MITF ESRRA CBFA2T3 CHST7 TCF4 COL1A1 MKRN1 PLA2G2D VSNL1 IL10RA HSPA12A RAD18 CXCL12 MGLL C1S PPP2R3A APOL6 BCORL1 CD248 IFIT1 AP3D1 CCDC88A BASP1 NRP1 GABRE DOK3 ANGPTL1 NTRK2 FOXN3 APBB1IP KLK10 SEC31A TMEM259 ARHGAP28 MGAT3 SPTSSA CHN1 GARRE1 AIFM2 DACT2 ELF4 FKBP9 HSPA12B EPAS1 ARHGAP6 TRAPPC5 PTPRK FOLH1 SNX21 FCGBP MTHFR TNFSF10 KIF13B HES1 SBSPON JAGN1 AK5 OBSCN VAV3 ACADSB AP4B1 BHLHE22 FREM1 HEPH VSX1 KLHDC9 H4C13 PPP2R5C GDF10 KLHL21 SH3BP5 SYNM C1R TRIM11 CTSH HSD17B2 SLIT3 LIPE SHC1 CNN1 TFCP2L1 OLFM1 LGR4 SERTAD4 PHLDA1 PLAGL1 GABRP MYB PTPRH MSN MAL2 BEX2 TMEM37 HOXD3 SLPI RRAGC MLLT10 ANTXR1 PDE4DIP P4HA2 KCTD3 SLC26A4 LAMA4 UBD ADCY4 SNCAIP CPE ADM PDCD4 TESK2 ARMCX6 GPHA2 HIP1R RBP4 IFT22 FAP FANK1 GPER1 EFHD1 CILP TOB1 TRMT10A LRRN1 OGN PDE1A CHKA CSRP2 ACKR3 COL1A2 TLE2 SDR42E1 FABP5 TMCC1 SULF2 PZP PLIN1 IRX5 HS2ST1 ANKRA2 DEPTOR ZFP36L2 TBC1D8 TRPS1 SAXO6 CEBPA WFDC2 INIP SFI1 PDGFC ZNF550 DNAJC3 HYAL2 DYSF CLEC3B CREB3L4 NNMT CDO1 CHI3L2 CBR4 ANK3 FILIP1 OSR2 CABYR DDAH1 SYNPO2 HOXD8 GGA2 OVOL1 IGFBP5 LYPLA1 KIF9 DET1 KGD4 GET4 CYP2J2 TBX15 GNG11 CFAP68 KLF2 ZNF33A QTRT2 ZMYND8 HSD17B11 MYCBP2 ADGRL3 STOM KLF12 TUSC1 RGS5 CPN2 HCFC1R1 CH25H PI16 ECRG4 SLC22A3 ERBB2 SIRT3 TTYH1 ESR1 PLEK2 MPZL1 RCAN1 TC2N
